Paper: PMC10559536 (part 1 of 9)
Gene lists read by software from the paper's tables and supplementary files (Rummagene). Names were converted to human gene symbols, whatever the organism studied; row order is not kept.

Column: 12864_2023_9663_MOESM8_ESM.xlsx-LPS2-eGene; 12864_2023_9663_MOESM8_ESM.xlsx-LPS2-gene_id
Caption: expression of specific genes previously mapped in the same stimulation state for human monocytes [2**8**]  Additional file 8: Table S8. eGenes, eQTL and differential ATAC by treatment condition
Genes (118): MANBAL, SMARCE1, ARL8B, SMYD4, GNL2, SSH3, ADRB2, CLEC10A, TSEN15, CD80, IL36G, MRPS7, ZDHHC18, BAX, ENGASE, OASL, ARFGEF2, CYP1B1, EPHB2, UAP1L1, HLA-A, SMG9, ANXA6, DSTYK, GSTM4, SCN1B, CENPU, JAK2, PDGFB, NT5DC2, SLAMF1, UBALD2, ABAT, EXOSC6, BMP6, SURF1, MAPKAPK5, CD52, FAM53B, IL16, HINFP, GCAT, PSTPIP1, ISG15, C5AR2, DDX60L, CATIP, PRKAR1B, UNC50, SDF4, CLN6, ITM2C, ASGR2, ADPRH, PPP2R3C, MX1, CELA1, YEATS4, ABHD12, RAD51C, ACSL1, EIF5, ARPC4, CDC42EP1, TIMP2, DXO, ISG20, LAMP3, METTL27, SPECC1L, HEATR6, RMI2, DYRK4, PITX1, C3AR1, THADA, COMMD4, RREB1, DNAAF1, TNFAIP2, H3C6, PSMD1, IL36RN, KIAA0513, EMC8, ASAP1, AVPI1, ACP5, FUCA1, HAUS4, XAF1, CCM2, MSC, STARD7, SEC13, EHD1, ERCC8, ANXA5, TMEM184B, TUFM, INSIG1, SH3PXD2B, MBP, CD9, IDO1, AFG2B, TRAF1, TRAF3IP2, STAT4, TCP1, RASSF4, IFIT5, DUS2, VSIR, SLC24A4, TPST2, KIAA0930, SPI1

Column: 12864_2023_9663_MOESM8_ESM.xlsx-LPS24-eGene
Caption: expression of specific genes previously mapped in the same stimulation state for human monocytes [2**8**]  Additional file 8: Table S8. eGenes, eQTL and differential ATAC by treatment condition
Genes (863): QRSL1, PTK2, BAG5, AK4, SLC1A4, HMBOX1, GCAT, SLC38A10, ARNT, TSEN15, TNFSF12, CST3, TCIRG1, ADORA1, SPATA13, NSFL1C, RNF167, FCGR2A, POLR1D, TCFL5, ZSWIM7, EVI5L, MSH6, IRGM, ARL8B, VCL, C1QA, CLEC4G, MCOLN2, RNF144B, ACSL1, POLR2J, L3MBTL2, TPMT, PVR, PPA1, CISD1, PACSIN2, VRK3, FAM89A, GAPDH, SMOX, RAC2, CNDP2, CLN8, CAPG, RNGTT, SNAPC3, MAP6D1, PDXDC1, LIN7B, CEP68, TK2, GRAP, SMIM3, CFD, EREG, LGALS1, ELP5, TGM2, SSH3, ADTRP, HLA-DRB5, SH2D3C, DHX8, MYC, SND1, PLA2G7, NUAK2, CDCA4, SHB, ZNFX1, WASHC2C, LGALS8, RUBCNL, WDR20, MAP3K8, EEF1AKMT3, DCXR, TJP2, CYSTM1, STARD10, ACAD8, GRAMD4, PPP2R3C, MBP, ITGAX, GFOD1, TMED4, COA7, TRAPPC4, PILRB, CDK5RAP3, GSTP1, TMEM60, EXOSC7, ORM1, RETREG2, SMYD4, RNF185, RMI2, ZBED11, DAP3, BAG1, GATB, MS4A6E, COLGALT1, HM13, MAP3K7CL, RALA, LAMP3, SLC27A1, MVP, TMEM101, LEPROTL1, ALKBH3, PNKD, GNA15, SGPL1, DNAJB12, MRPL52, CPEB2, USP22, TMC6, SNRNP27, FCER1G, AKIP1, SCARB1, MR1, UROD, B3GNT5, ATP5MJ, DNAH17, HECA, GPX3, WDR6, RYR1, CALHM6, ATP23, DENND3, SEMA4B, SGIP1, PTPN22, RASSF4, CCND1, SPRED2, RPN2, OTUD1, PMM1, PSTPIP1, TARBP1, KLF2, LCP1, RAP1A, CPNE7, UQCR10, IL7R, PLTP, GSAP, NUCB1, ENG, CLEC7A, MLPH, PLAC8, CTSC, ACP5, TUFM, PDGFB, CARD8, NSMCE1, SPATC1L, ZNRF2, ABR, SH3PXD2A, KIAA0930, VMO1, DYNLT2B, ZC3H18, RGS16, UPK3A, HMGCL, SLC31A1, LRMDA, GPATCH4, SLAMF1, UST, PARVG, SGSH, TRAF1, STYXL1, SLC2A9, TCF4, DHX34, CATIP, ABHD12, PEPD, MRPS6, FEZ2, MILR1, XAF1, OPN3, CARD19, LMNB1, SEMA4C, IRS1, TCP1, DAZAP1, STMN3, CRYZ, SCCPDH, DGKQ, YIF1B, ABHD17C, PAXX, LFNG, CARD9, SDHB, ARL14EP, TCP11L2, B3GALT6, CRY2, CD86, SLAMF8, ARHGEF11, FEM1C, NECTIN2, POLE3, NTSR1, ADARB1, LIMK2, CD44, CD80, C1QB, CHSY1, TLNRD1, NEU4, TSPAN32, NAALADL1, C17orf67, SLC7A7, SDC3, SLC40A1, RNFT1, METTL9, RPA2, SLC46A2, MTFR1L, C3, CD164, PGAP6, MAPK9, ATP5MC1, KYNU, DCPH1, TREML4, CTSL, KLF10, UBAC1, INVS, GRINA, MEF2C, HEATR6, RAD51C, MNAT1, ADSS2, MALT1, GNL3, TRADD, CCT2, CTNNBIP1, ME2, TRAF3IP2, UQCC1, DHX58, GPRC5C, MFF, XAB2, HSD17B12, TRANK1, ATP6V1E2, TPD52L2, ADPRH, CLIP2, SLC35F5, WDR45B, MYOM2, PKD2, CD302, UBE2Z, HSF1, FHOD1, GNA12, CHURC1, PLCB2, DEF8, MAD1L1, BATF, TNFRSF10B, AFG2B, SRP14, DENND4C, ESYT2, ORAI1, SAMM50, POC5, NARS2, ALOX5, MDM4, MTFR1, RPL8, CDC42EP1, IKZF1, ITGA6, ADCY9, HP, RILPL2, ICAM3, SRC, BTG2, HPS6, MPO, TRIM69, SMAGP, IFNGR2, LRRC37B, MAPRE1, PJA2, MBNL1, RELT, PICK1, MTCH2, PPARA, MARK3, SCD, NRP1, CRISPLD2, THBS1, TBC1D9, BECN1, AKAP13, HLA-E, PROK2, MTLN, CCDC32, MAP4K4, UBE2L3, AP3S1, GNL2, CSE1L, SCFD1, AP1B1, POLE4, FNIP2, STK11, CD59, ZNF25, ENTPD1, BASP1, SPSB1, IL4R, AMPD3, TMEM176A, CD320, RAB11FIP5, ACOT4, DDX60L, SLC39A1, XRRA1, APIP, GLRX2, DEGS1, MYOF, POMC, RFX8, MAP3K21, CHAF1A, SUGP2, FTH1, AIM2, RAPGEF1, MTSS1, ADO, ZSCAN9, PARVB, ADGRE3, TRIP4, SRR, C12orf43, GPBAR1, CIB1, PDHB, BMP6, EAF2, SUN2, RAB24, YDJC, TNFSF8, PLEKHG3, SQOR, RAMP1, STAT6, BBS2, TPRG1L, LMBR1L, DNASE2, IFT122, DMAP1, AP4E1, CREB5, ZMYND8, NMB, TMEM184B, GNPDA1, CR1, HINFP, USF2, TLR2, CFAP410, RPL13, ATXN1, SSPN, IFT27, CD84, C22orf42, PCOLCE2, BCR, GPX4, CCDC127, PRMT2IP, HAPSTR1, SGPP2, INTS14, ADRB2, SUPT3H, MSC, POGLUT3, NUDT14, AMD1, FPR1, PPA2, GM2A, ATPAF2, VAV3, ZBTB17, CPSF1, IL36G, STAU1, TIMM29, IL15, SDHC, HSD3B7, COLQ, PLXNA1, CCDC9, PAM, PLD1, ST6GALNAC2, PHACTR4, CLN5, DPH3, SPHK1, RPS21, TSPAN33, IL16, TNFAIP8, TSTD1, CYP1B1, HMGXB3, FDFT1, RFTN1, PDGFRB, TIMP2, STEAP3, SYNGR1, LPL, DHRS9, TPM1, RNASE2, MRPL35, PF4V1, STBD1, DUS2, ADCY3, MYH11, RPL18A, MARCO, DCTN5, PRAM1, SLC37A1, RSPH3, PABPC4, NAV1, HLA-DOA, TOR3A, PPT1, MT1E, PDCL3, PTGIR, SLC25A37, DXO, SLC11A1, GLRX, ANKMY1, EXOC3, TRIM2, MERTK, LIAT1, ANKRD24, HLA-A, THADA, MAPKAPK3, ECHDC2, C5, TMEM35B, MMP14, IRAG1, RHBDF2, NHERF1, USP14, RSPRY1, AGFG1, F2RL1, MX1, MGLL, MIF4GD, MEI1, CCT8, CPM, NQO2, MTAP, RAC1, LY6E, SCG3, CDKN1A, ASAP1, TMEM50A, CHRNB1, GFRA2, ABAT, SMG9, ACP3, CDCP1, XRCC1, SLC35E3, MPI, MPPE1, MN1, CD9, SRGAP2, LXN, VENTX, BORCS7, C1orf162, RAB29, CYBA, PLCL1, TMEM51, CCDC142, DYRK4, SHMT1, BANF1, RER1, LRIF1, PRCP, TIMM44, FCRLB, ERGIC2, ZFAND5, TRIT1, ERRFI1, GLMP, BAG4, COLEC12, APP, IPCEF1, PPIL3, APCDD1, RGPD3, TSPAN10, SLC25A16, SEC13, DAPK1, SMAD7, SVIL, POLR2E, RITA1, STX6, PSMD1, UAP1L1, EPHB2, CRAT, FFAR4, NAPRT, VNN1, MPZL1, RRN3, FCGR2B, EVI2A, MRPS7, DAGLA, SLC2A8, MRPL20, VIPR1, THUMPD1, WDSUB1, FOXRED2, SLC44A2, LDHC, SLC43A2, CDH23, RPAP3, SLC35B2, NANP, CAB39, MAP3K13, SPI1, FPR2, STAG3, USP38, THBD, TOM1, COX15, ST6GAL1, SYNGR2, SMG7, KLHDC4, FBRSL1, ARHGAP12, SCN1B, KL, PRUNE2, CPNE1, PECAM1, FHIP1B, HYAL3, SEMA4D, SULF2, ATPAF1, LARS2, DENND6B, NME8, RDH5, HAMP, MFHAS1, ADAMDEC1, ZNF585A, SKIC8, MVB12B, CD40, CARMIL1, AK2, ATM, PROSER2, ZP3, MANBAL, MLF2, PRXL2A, GPATCH2L, MSR1, COPE, CNOT12, ANXA11, ZNF641, SLC41A2, CD300C, GFPT1, MAPK14, KDSR, SIRPA, ATP9B, TBC1D8, DHRS4L2, C1orf122, STK32C, SERPINA1, IGFBP7, ANKRD36, WDR55, EBNA1BP2, PNKP, UTP23, SH3PXD2B, PGGT1B, SLC4A7, LCLAT1, MT1H, INSIG1, PITPNC1, DRC8, NINJ2, ATP6V0D1, WNT5B, WDR48, RMC1, SLC22A5, ICAM4, MAVS, ICMT, ST3GAL1, AHCTF1, PAAF1, LYRM1, DYNLT1, SPECC1L, ARPC5, MS4A6A, SIGLEC10, FRMD4B, NOD2, AP5B1, OSBPL5, RASAL1, MED15, SNX29, IRF2BP2, IDO1, SPACA6, ACP2, CCM2, TIMCC, NCLN, RNF138, SEMA3C, ZBTB21, CLEC4F, APOL3, VASP, FAM20A, ST14, NR2C1, NIP7, NMRAL1, TMEM163, DIXDC1, ADK, FNDC3B, SLC68A1, GSDME, SLA, DUSP5, CBX6, SWAP70, PHLDA3, ERICH1, SNRNP35, AHR, VRK2, MANBA, ERI1, SIGLEC7, FHL3, RAB14, PDSS1, SMU1, SPTLC1, BAIAP2, RPS20, PPFIA1, PPP6R2, FMNL2, FYN, CEBPG, RFC4, RRM1, IFIT5, GPN3, IL15RA, TMEM109, RRP12, ME3, MCM6, AKAP10, SLC5A3, ABCF1, H1-0, PSMB9, EHD1, VAMP8, SLC9A9, GRAMD1A, CCR5, AOAH, TMEM230, PEX11G, IL36RN, MUL1, MAFB, SHKBP1, C11orf58, AP3S2, LAX1, HAUS4, S100A12, ABTB3, MRPL48, TM9SF1, HLA-DRB1, OSBPL8, ABHD17A, BCKDK, EXOSC6, KIF1B, ENGASE, SLC24A4, ZMIZ2, METTL27, PNMA2, ANXA6, SLC1A5, PLEKHM1, KNOP1, CCZ1B, DENND1A, UBALD2, LTBP3, NUP42, PDPN, ZNF532, CDA, TYMP, ACSS2, FGD2, CYTH4, ATP5MK, MXRA7, BCL6, GLUL, IFNAR2, DNAAF19, RNF169, PDRG1, PTRH1, THEM4, CDK14, SRGN, NDUFA10, GNG7, TXNRD2, SUB1, RNF149, HPS5, MCMBP, CLEC4D, VARS2, PRORP, APOL2, ZFYVE26, BATF3, SNAI3, MAP3K4, ADAM15, ARHGEF40, NEK6, HMGN2, EHD4, PANX2, SIGLEC14, CAPZB, GAS6, FCHO1, SNAP29, ANXA5, SURF1

Column: 12864_2023_9663_MOESM8_ESM.xlsx-LPS24-gene_id
Caption: expression of specific genes previously mapped in the same stimulation state for human monocytes [2**8**]  Additional file 8: Table S8. eGenes, eQTL and differential ATAC by treatment condition
Genes (865): ZNRF2, NINJ2, SPI1, THEM4, CRYZ, ICAM4, WDSUB1, DRC8, RASAL1, STK11, ZNF641, CFD, STARD10, DHRS4L2, CD80, TNFSF12, EHD4, GNL3, SUB1, USP14, MSC, COPE, MVP, MBP, AKAP13, PDGFRB, ADARB1, SEMA4D, MRPS7, ATPAF1, PRUNE2, BAIAP2, HMGN2, SCN1B, ENGASE, FTH1, TXNRD2, HP, UBE2Z, SH2D3C, ORM1, DENND4C, MTSS1, MX1, ERRFI1, TMEM176A, ACSS2, SPATC1L, RPA2, SPATA13, VENTX, NSFL1C, ABR, CD40, IFNGR2, TYMP, WASHC2C, SLA, PDPN, MANBA, PVR, MCMBP, MUL1, TOM1, SLC43A2, SCD, PGGT1B, FAM89A, SLC25A16, TSPAN33, CTNNBIP1, SLC35E3, NQO2, ANXA5, PLA2G7, DAPK1, COLQ, NR2C1, RFC4, SLC1A4, TPRG1L, RNGTT, TRIT1, PCOLCE2, PHLDA3, CCDC127, DYNLT1, WDR48, FCHO1, IPCEF1, ANKMY1, TMC6, LAX1, MVB12B, GNA15, ZP3, PKD2, XRRA1, STEAP3, ACP3, UBAC1, CEBPG, FDFT1, TMEM51, HPS5, RAC2, CATIP, RNASE2, YDJC, UROD, TCFL5, ADCY3, VMO1, CNOT12, TM9SF1, RFX8, DHX34, PRMT2IP, MYH11, FCGR2A, GSTP1, ADGRE3, TSPAN10, IRGM, SDC3, SNAP29, SLC44A2, ADTRP, SPECC1L, MBNL1, GAS6, MRPS6, LCLAT1, CALHM6, BANF1, LMNB1, LY6E, GLUL, MFHAS1, ST6GAL1, LGALS1, NEK6, ARPC5, CD59, HSD3B7, SNRNP35, L3MBTL2, MRPL52, ZFYVE26, B3GNT5, TPM1, GLMP, ERICH1, SEMA4C, LAMP3, DAP3, WDR20, SPHK1, DNAH17, ZNF585A, MRPL35, ITGA6, DCTN5, ATPAF2, PF4V1, DIXDC1, KNOP1, FGD2, MTCH2, SEMA4B, CYBA, SDHC, ADAM15, BAG5, IFNAR2, SLC39A1, PRAM1, MAPK14, HLA-DRB5, THBS1, POLR1D, MAP3K13, RITA1, LRIF1, GLRX, PROK2, ST14, SGPL1, PLEKHM1, VRK2, TIMM44, MYOF, C5, MPI, RNF185, PTK2, TSEN15, LPL, CRY2, MARCHF2, PROSER2, STAT6, TJP2, SPSB1, POMC, ABAT, MSH6, MPO, BORCS7, AP3S2, TLNRD1, PPFIA1, SHB, GNG7, DXO, AP1B1, TSTD1, RDH5, FHOD1, IL16, MAP3K7CL, ME3, TK2, LEPROTL1, INTS14, RAB24, PDRG1, CLEC4G, GPBAR1, PHACTR4, STAU1, LIMK2, IDO1, HINFP, B3GALT6, DENND6B, PLCL1, ZBTB21, CCR5, NUP42, TOR3A, RHBDF2, PDGFB, SAMM50, CAB39, MIF4GD, F2RL1, INVS, RAP1A, EHD1, ATM, MTLN, EBNA1BP2, DHX8, UPK3A, THADA, ARHGEF40, HAUS4, SLC35F5, LYRM1, THUMPD1, SULF2, OSBPL5, ZC3H18, TRADD, PACSIN2, FRMD4B, TRAF3IP2, CPNE1, ANXA11, C1QA, MAPK9, SLC41A2, HYAL3, GRAMD1A, SEMA3C, RPN2, MT1E, IKZF1, ADCY9, GRAP, SUPT3H, MNAT1, STMN3, NUAK2, USP36, CCZ1B, IL7R, SWAP70, TCP11L2, RER1, C22orf42, PILRB, ICMT, FNIP2, SMIM3, PGAP6, PDSS1, CHURC1, SLC24A4, NAALADL1, TBC1D9, C11orf58, AP5B1, GPN3, NHERF1, H1-0, KIAA0930, IRS1, IRAG1, UQCR10, EVI5L, HMGXB3, CD9, AGFG1, VARS2, STYXL1, DHX58, ABTB3, POLR2J, ZNF25, UTP23, PLXNA1, GNA12, ADORA1, NAPRT, C1orf162, CFAP410, ACAD8, VASP, SLC38A10, ERGIC2, IRF2BP2, SGPP2, PNKP, NCLN, EAF2, CYP1B1, DPH3, APOL3, CHRNB1, NARS2, EPHB2, XRCC1, SLC25A37, USF2, RAMP1, MAP3K8, CNDP2, TLR2, APCDD1, IGFBP7, LGALS8, DENND3, NAV1, VNN1, PRORP, BCL6, SLC68A1, MN1, ATP5MC1, MANBAL, HPS6, TRANK1, RNF169, CTSC, HLA-E, SIRPA, PSMD1, SMG9, ACP5, MRPL48, GPX3, ESYT2, CD84, SLAMF8, NDUFA10, AKIP1, ENG, BAG1, ANKRD24, SSH3, CD320, DYRK4, FNDC3B, ATP6V0D1, KDSR, EXOSC6, RNF167, ERI1, ZBTB17, FPR1, DCXR, NOD2, MDM4, DDX60L, WDR55, SNX29, GPATCH2L, DGKQ, N4BP1, RASSF4, LMBR1L, SDHB, SNAPC3, PLD1, ANKRD36, WNT5B, RAPGEF1, GPRC5C, APP, NME8, CRAT, PLTP, ZFAND5, FOXRED2, BMP6, CARD8, ARNT, MAVS, MT1H, ASAP1, AK2, C1orf122, LIN7B, RPS21, CD44, SCCPDH, ADPRH, PLEKHG3, ANXA6, RELT, GFRA2, SMYD4, SND1, CDKN1A, CTSL, EEF1AKMT3, AKAP10, RPS20, IL36G, AP4E1, IL15RA, MEF2C, IFT122, KYNU, ZSWIM7, CLEC4D, XAF1, HSF1, RRM1, APOL2, PPIL3, COLGALT1, MED15, GRINA, HMGCL, MGLL, PARVG, CD164, GFOD1, FPR2, PECAM1, LARS2, SSPN, USP22, EVI2A, CPNE7, RPAP3, DNAJB12, BBS2, MAFB, RFTN1, MAP3K4, SEC13, SYNGR1, MS4A6E, MAP6D1, ICAM3, HAPSTR1, METTL27, TNFRSF10B, RNFT1, ATP6V1E2, DEGS1, CARMIL1, PLAC8, CREB5, SVIL, AMD1, ITGAX, MFF, PPA2, MERTK, RUBCNL, HAMP, SIGLEC7, PJA2, TRIP4, CDCP1, DAGLA, MYOM2, AHCTF1, IFT27, ABHD17C, PAM, ARHGEF11, TCIRG1, BATF3, NUDT14, FCRLB, CD86, GNPDA1, MEI1, POLR2E, IFIT5, SLC22A5, TPMT, ECHDC2, CLEC4F, FMNL2, DYNLT2B, ADSS2, PDCL3, GPX4, TMED4, MCM6, CST3, C3, PNMA2, TMEM101, PAXX, SLC37A1, CR1, SHMT1, POGLUT3, NEU4, MMP14, SPACA6, PPT1, ACOT4, SMU1, ARL8B, CCT8, ATP5MJ, SMAGP, PDHB, IL15, TSPAN32, ZBED11, RGPD3, PTRH1, ZNF532, ELP5, TMEM163, MALT1, CCDC32, TGM2, PSMB9, AHR, UST, COA7, SLC1A5, QRSL1, POLE3, RPL13, RPL8, TPD52L2, PNKD, BATF, UQCC1, ADO, HSD17B12, ABHD12, CIB1, AFG2B, CD302, SUN2, CCND1, CCM2, ME2, MYC, TNFAIP8, RAC1, ALKBH3, TBC1D8, GRAMD4, RSPRY1, CCDC9, SQOR, CDC42EP1, SLC40A1, CHSY1, SLC27A1, FBRSL1, SURF1, DNASE2, SMOX, ACSL1, MRPL20, UBALD2, CYTH4, MARCO, COX15, CRISPLD2, MTFR1, GAPDH, BTG2, RILPL2, TRAPPC4, ZMYND8, WDR6, PTPN22, MAP4K4, CAPG, MCOLN2, LRRC37B, SNAI3, MAPKAPK3, HLA-A, MILR1, SRP14, SERPINA1, SH3PXD2A, RMC1, HMBOX1, DUS2, ADAMDEC1, ATP23, NUCB1, FCER1G, HLA-DOA, FHIP1B, DEF8, DENND1A, SCFD1, CBX6, SLC46A2, INSIG1, CDA, SLC9A9, BASP1, TMEM35B, YIF1B, SIGLEC14, MTAP, SPTLC1, BAG4, CYSTM1, RRP12, C1QB, TUFM, VIPR1, UAP1L1, FEM1C, MAPRE1, MLF2, S100A12, SLC5A3, ZSCAN9, COLEC12, TREML4, PPA1, GCAT, THBD, SUGP2, MARK3, SMG7, SLC31A1, OTUD1, LDHC, CEP68, CDK14, RALA, TMEM230, SLC4A7, CLIP2, ABHD17A, CLN8, CPM, PSTPIP1, ATP9B, LTBP3, PEPD, PAAF1, FFAR4, KLF10, SLC35B2, TRIM69, PTGIR, ADK, KLF2, RMI2, MPZL1, MR1, SLC11A1, SIGLEC10, MPPE1, ADRB2, MS4A6A, MTFR1L, NSMCE1, ACP2, STAG3, DUSP5, ENTPD1, TRAF1, CCDC142, NECTIN2, LIAT1, CPEB2, SNRNP27, MSR1, RAB14, PICK1, CARD9, AOAH, PLCB2, RRN3, ALOX5, VRK3, TIMP2, CSE1L, DCPH1, STX6, VAMP8, SRR, PMM1, CAPZB, LFNG, EXOC3, GFPT1, CCT2, BCR, CLEC7A, PANX2, UBE2L3, SGSH, TRIM2, SCG3, POC5, PPARA, RSPH3, PITPNC1, METTL9, ARL14EP, SRGAP2, TIMCC, CDH23, BCKDK, APIP, AK4, FYN, TARBP1, AMPD3, ABCF1, PRCP, OSBPL8, CPSF1, CDK5RAP3, CDCA4, HLA-DRB1, ATP5MK, SRC, RGS16, RNF138, EREG, DNAAF19, GPATCH4, PRXL2A, WDR45B, SRGN, DMAP1, TCP1, SKIC8, GNL2, PABPC4, FHL3, MAP3K21, LRMDA, HECA, FAM20A, PPP6R2, KL, XAB2, VAV3, HEATR6, IL4R, NMRAL1, NRP1, CARD19, NIP7, STBD1, USP38, STK32C, TNFSF8, LXN, NTSR1, C17orf67, TIMM29, FCGR2B, MAD1L1, GM2A, DHRS9, NANP, ST3GAL1, FEZ2, TMEM60, RYR1, PEX11G, ARHGAP12, RAD51C, GSAP, TMEM50A, VCL, TCF4, SCARB1, GSDME, TMEM109, SPRED2, IL36RN, PDXDC1, PPP2R3C, RAB29, MXRA7, CD300C, RNF144B, ATXN1, ZNFX1, CHAF1A, SYNGR2, BECN1, SMAD7, SH3PXD2B, OPN3, EXOSC7, SLC2A8, HM13, SLAMF1, DAZAP1, RNF149, SLC2A9, TMEM184B, MLPH, ZMIZ2, RAB11FIP5, KIF1B, RETREG2, POLE4, GLRX2, CLN5, AIM2, ST6GALNAC2, KLHDC4, SHKBP1, C12orf43, PARVB, RPL18A, SGIP1, LCP1, NMB, GATB, CISD1, AP3S1, SLC7A7

Column: 12864_2023_9663_MOESM8_ESM.xlsx-IFNr-eGene
Caption: expression of specific genes previously mapped in the same stimulation state for human monocytes [2**8**]  Additional file 8: Table S8. eGenes, eQTL and differential ATAC by treatment condition
Genes (663): SMDT1, SIRT1, INPP5D, MSH6, SLC35F2, SMAP2, TMEM185B, NRROS, TPM2, ALPK2, TCP1, FYB1, THEM4, DHX8, PTPN1, C1QB, SPG7, SIRPB1, LIAT1, FCHO1, WNK1, LGALS1, YEATS4, SLC27A1, POLR2J, ZC2HC1A, TRIM8, SIRPD, APOBEC3C, CENPU, ARHGAP12, CD40, DNAJC15, FHL3, STOML1, CALHM6, DCSTAMP, RELT, INVS, SSH3, PLAAT3, PLAC8, GNAI3, C22orf42, VAMP8, GPR141, ARHGEF40, NAAA, RAPGEF1, IL21R, HSPBAP1, DAPK1, BTN3A1, CDKN2B, CUL1, CSTF3, CDH23, SLC8B1, SGSH, ZDHHC14, PNKD, DENND3, OLIG1, ITPRIPL2, C4orf33, DRAM1, OGFOD3, RFC4, CASP7, LYZ, EPS15, CD44, IQSEC1, DYNLT2B, LEPROTL1, ENPP2, BATF3, ELL, PNMA2, ADAMTSL4, TPP2, OSGEP, FEM1C, MEX3C, NT5DC2, RPS20, HLA-C, RNF144B, MX1, IRF8, MAX, TYMP, B3GNT5, DBN1, IRF5, TUBB2A, BTG3, ADO, AKIP1, ARFGEF2, LPGAT1, CLEC4D, GSN, NBL1, WDSUB1, RUFY4, PCSK6, BLVRA, RCSD1, EXOC3L4, DCK, ARHGAP27, CDC42SE2, SLC15A4, CRYBG1, ZMIZ2, IRAK2, SLC1A4, DFFB, GRAMD4, CHLSN, CCDC66, RPN1, STK11, BAZ2B, GIMAP8, AGAP3, ATP5MK, MPZL2, RNFT1, BATF, CD38, MAPKAPK3, MLPH, ACSL3, ADIRF, TSGA10, BCL2L13, PAXX, ZFAND5, N4BP2L2, RCN1, ARNT, TSC22D1, CARS2, MRPL15, ACTA2, CIMAP1B, RALB, MUL1, NCF4, NOSIP, MOSPD3, CLHC1, RAB24, TIFA, IL6, AIM2, ITPR1, GLS, SDS, LCP1, RNF185, KLHL8, ALOX5, DRC8, PAAF1, CELF2, CLIC4, PSMD9, MTSS1, SLC40A1, CISD1, TRANK1, DUSP6, DMAC2L, MRPS7, IL15RA, PRUNE2, ERAP2, ARHGAP32, RSPH3, ZBTB46, WARS1, PRR5, OGDH, IL15, PHLDA3, RNF34, HENMT1, UROD, CD84, APOL3, YIPF5, THADA, USP15, TMEM116, RFTN1, GRINA, IL16, CDPF1, GOSR2, AKAP10, FAM20A, KCNJ10, PDRG1, CREG1, LYRM1, RMND1, TRPC4AP, SULF2, CCR5, MVP, MRPL1, TM2D2, LPCAT2, YPEL4, C1orf216, ACP2, CIITA, ST3GAL5, HLA-DOA, SQOR, UVRAG, SORBS3, SPECC1L, LSM12, PPA1, BBS2, GDI2, GPN3, RREB1, CCNE2, CD36, FDX1, SLC22A5, RPL18A, CHN2, SDC2, SLC11A1, KREMEN1, ZC3H3, SCARB1, MAG, ADAT1, NAALADL1, RAPGEF2, GPATCH4, TADA3, CLIP2, PARK7, PPP2R5A, SYK, ZNFX1, TPMT, DMAP1, CST3, NRBF2, HCLS1, PECAM1, BLM, STT3B, CMKLR1, SAP30BP, SP140L, STMN3, CD300C, CHAF1A, CCDC6, AGTPBP1, ABCG1, TMC8, ARL4C, PLEKHM1, STARD3NL, CNDP2, ATM, IPCEF1, ST7L, SFMBT2, SRGN, TRMO, PPP2R3C, BAG5, CWF19L1, CLEC12A, SLC16A6, MDC1, EEF1A1, RGS1, NUCLEOLIN, ANXA11, MN1, PRMT2, APOC1, CYP27A1, CFLAR, ARID1A, YIPF1, UBE2L3, MAP3K8, CASP5, PPARA, MTHFR, SLC1A5, IDO1, TIMM10, SERPINB6, BIN1, RNASET2, PACSIN2, PAG1, MRTFA, PTTG1IP, RAD51C, PEX14, KAT2B, XAF1, GFOD1, HLA-G, LIMK1, EPHB1, HERPUD1, CD48, RASSF2, SELL, GRIN3A, TMEM109, GPBAR1, RASAL1, BCR, SEC13, LTN1, USP38, SDF4, TAPBPL, MAS1, PRXL2A, GLIPR2, TKT, TPRG1L, MRPL48, TBKBP1, RNF149, LY6E, PLBD1, KIF1B, ANKRD36, AFG2B, DIPK1A, TRIM5, EXOSC7, SEMA4C, GIMAP5, SLC9A9, PSMB9, SVIL, VARS2, GRAMD1B, FAAP20, POLE3, LRRC25, C2orf80, TMEM273, SYTL3, LARS2, ITGB4, GAPDH, IER3, RIPK2, PLCL2, NCR3LG1, RERE, METTL27, FAM120B, DNAJB12, RMI2, CFAP410, HLA-E, CD1E, PHPT1, ADISSP, TGM2, TMEM230, AVPI1, SLAMF9, DDX60L, ALKBH3, NSL1, TBC1D8, FLRT2, RAB31, MPO, CYTH4, PTPN2, FGD2, GPRC5C, IRF2, TMEM51, TEFM, SYNGR2, DHX58, MTCH2, ZSCAN29, CCR2, MYOF, HPS6, INTS1, SIGLEC7, PISD, C1orf162, NUP43, MARK3, FARP1, CCDC88B, ICAM4, EREG, KIAA0513, CASP3, IL12RB1, SGPL1, MTRF1L, CLTCL1, BST2, TBC1D10C, SPNS1, RAB8A, FFAR4, CLMN, MMP25, ZNF101, MED4, DEXI, LITAF, ADA2, RMC1, MCOLN2, GNA12, CARD9, TMEM140, PITX1, CLEC4G, WFS1, SIPA1L2, UAP1L1, PGAP3, NAPRT, MAK, AP4E1, KLHDC4, LARP1, ADAM15, WDR20, MAPRE1, TLR1, KCTD15, MERTK, DHTKD1, POC5, RPS6KA2, SORD, APOBEC3F, UBE2F, PIH1D1, RIOK2, POLE4, CORO2A, WDR25, TRIM69, ADPRH, ENGASE, GSTZ1, ASGR2, IDH3A, MRPL21, ERRFI1, CREB5, TNFAIP6, PIGP, ETV7, MRPL54, CCDC32, SLC39A3, GBP3, RHBDF2, IL36G, HAVCR2, PRCP, DDX39A, LRWD1, NUP50, PDPN, THEM6, SDC1, REX1BD, HECA, SLC4A7, SLC45A4, TMEM120A, VAMP4, CES1, FOXRED2, CD320, SDHB, RAB14, GPA33, KLF6, GLIS3, CAMKK2, THBS1, ARID1B, DXO, RPS6KA4, TNFAIP2, PLCB2, RRN3, UVSSA, RABEP1, SNX27, CBR3, PLEK, TAF1A, KCNE1, C1QA, ST8SIA4, TECPR1, SMIM20, LST1, SLC2A9, WDHD1, TOM1, EXOC3, PLAGL1, KPNA6, SOCS4, NDUFA10, TPP1, EFHB, OAS2, TUFM, LRRC8B, INSIG1, TCIRG1, ELP5, SEL1L3, IRF2BPL, BAIAP2, HELQ, PILRB, UQCC1, AP5B1, CCT8, CDK5RAP3, NOD2, SLC49A4, CARD16, MTFR1, VRK2, ATG16L1, SLC7A7, SGIP1, NEFH, MACROH2A2, BANP, KIAA0930, SAMD4A, SMAD7, TMEM229B, SCAP, DUSP3, SUN2, NCAM2, SIDT2, STEAP3, BRCA1, MOCOS, POC1A, NARF, STYXL1, UCP2, BROX, PLCB1, TWSG1, PPP6R2, AKAP13, AP3M2, PIGN, ASB6, TOM1L2, GPX4, EAF1, ADCY9, VASP, NUDT13, XYLT1, IFIT5, SGK3, DUSP18, SIVA1, ADORA2B, SERPINA1, IFNGR2, CAPZB, SURF1, MFN1, KRT1, CKS2, IFITM3, CHURC1, JAK2, RPL37A, HLA-A, CHST13, SH3PXD2B, RAB20, KCNMB4, ECHDC3, UBAC2, DHX34, P2RY12, TIAM1, L3MBTL2, SLC25A24, MSR1, ACP5, LIMK2, B3GNT8, PAPLN, MS4A6A, FNBP1, HLA-DRB1, CETP, PPFIBP2, EXOC2, CDCA4, PRR5L, TMEM204, GIMAP4, MRNIP, SLC36A4, PDLIM5, PTGES, SLC31A1, AK2, CDCP1, ELK3, HINFP, SDHC, MXRA7, CYB5R3, GSAP, KCNMA1, SNRNP27, APOL2, RPAP2, ATP5F1A, NDRG1, CLEC10A, EIF2AK1, CSTA, SMCO4, RASSF4, CARD19

Column: 12864_2023_9663_MOESM8_ESM.xlsx-IFNr-gene_id
Caption: expression of specific genes previously mapped in the same stimulation state for human monocytes [2**8**]  Additional file 8: Table S8. eGenes, eQTL and differential ATAC by treatment condition
Genes (665): TMEM116, TBKBP1, RAB8A, SAMD4A, LSM12, CCR2, SIRT1, CLIP2, RGS1, MX1, KREMEN1, CCDC66, MRPL15, RNASET2, AP4E1, LARS2, ALKBH3, ZMIZ2, XAF1, TCIRG1, OGDH, MAP3K8, WFS1, BATF, GFOD1, DDX39A, SLC2A9, SERPINA1, ERRFI1, PRMT2, WARS1, CISD1, SULF2, CWF19L1, PLEKHM1, SMDT1, AFG2B, BANP, CLMN, SH3PXD2B, PARK7, CLEC10A, MYOF, SDHB, B3GNT8, KAT2B, PPP6R2, SSH3, SFMBT2, DFFB, WDR25, ARID1A, MLPH, GSN, PLCB2, YIPF1, MOSPD3, NAPRT, STOML1, CASP7, IRF8, DAPK1, RAB24, THBS1, ARHGAP12, PILRB, BLM, CDCP1, PDRG1, DIPK1A, CHURC1, REX1BD, PPFIBP2, CLEC4D, SLC15A4, PRUNE2, EXOC3, KIAA0930, ADPRH, RPS6KA2, WDHD1, PLAAT3, UBE2F, IFIT5, CD36, ARHGAP32, RAB14, ACSL3, RALB, AKAP13, MS4A6A, LY6E, GIMAP4, RPAP2, GPRC5C, IL15, KLF6, SGIP1, FAAP20, USP15, HPS6, RPL18A, CYB5R3, TRIM69, PSMD9, SLC22A5, TOM1L2, IL16, EREG, GOSR2, OSGEP, IRF5, MPO, MED4, GPR141, RREB1, DUSP6, ATG16L1, CCNE2, LRRC8B, TPMT, IL12RB1, INSIG1, MRPL1, SMCO4, GSTZ1, LIMK2, C1QA, STT3B, PLCL2, RAPGEF1, SMAD7, TRPC4AP, BROX, PHLDA3, SYTL3, FAM20A, TMEM185B, YPEL4, MN1, KCNMB4, PLCB1, CENPU, SORBS3, NCF4, IER3, KRT1, DMAP1, SDF4, SCAP, PAAF1, IRF2BPL, DMAC2L, PACSIN2, FAM120B, GLIS3, VARS2, CD38, CLIC4, RPS20, TMEM109, RFTN1, HCLS1, DXO, DDX60L, LST1, AVPI1, ITPRIPL2, UVRAG, PRXL2A, TPP1, TEFM, CD300C, GLIPR2, SOCS4, CDKN2B, WDSUB1, CDPF1, CCT8, CDH23, RELT, PSMB9, ST8SIA4, AGAP3, TMEM51, CCDC32, MACROH2A2, SLC40A1, CD84, SRGN, FYB1, CCDC88B, CAMKK2, FOXRED2, ATP5F1A, CRYBG1, PTPN2, POC5, ARHGEF40, MRNIP, WDR20, USP38, ARL4C, TPRG1L, GPA33, FDX1, FHL3, IFITM3, DUSP18, CARD19, PCSK6, GSAP, UAP1L1, VAMP4, ST7L, OGFOD3, ARID1B, SEC13, ZC3H3, YIPF5, RSPH3, HLA-E, ALOX5, MMP25, CREB5, TBC1D10C, HINFP, CASP5, ABCG1, AIM2, SLC8B1, ZBTB46, UROD, SLC7A7, KCNE1, CHST13, AKAP10, ATM, FFAR4, BST2, TPM2, CKS2, MSR1, THADA, MAPRE1, BLVRA, MEX3C, SLC4A7, NEFH, CIITA, LPGAT1, KCNMA1, PTGES, TSGA10, TKT, OAS1, TMEM140, FLRT2, RNFT1, NUP50, SYK, SDS, AGTPBP1, TYMP, VAMP8, PAG1, PECAM1, PRCP, SNRNP27, BIN1, ZNFX1, MRPL21, JAK2, DNAJC15, RABEP1, DNAJB12, CLHC1, GAS7, MARCHF1, INPP5D, CDK5RAP3, ELK3, METTL27, ST3GAL5, RPL37A, FARP1, PLEK, ELL, THEM4, PIH1D1, MTRF1L, GIMAP5, PNMA2, N4BP2L2, PTTG1IP, AK2, SAP30BP, B3GNT5, TNFAIP2, ZC2HC1A, OLIG1, PAPLN, MRPS7, RASAL1, STMN3, ZNF101, POC1A, SQOR, SLC9A9, IQSEC1, XYLT1, CAPZB, CBR3, SPNS1, MAPKAPK3, TNFAIP6, RNF144B, IL6, TIMM10, CUL1, IRF2, SDC2, MRPL54, POLE4, RMC1, TAPBPL, RHBDF2, MAK, PHPT1, UVSSA, TCP1, LPCAT2, TUBB2A, SGSH, IFNGR2, LTN1, APOL2, ECHDC3, SGK3, MSH6, SIDT2, LEPROTL1, CORO2A, RNF149, CYP27A1, EIF2AK1, CD40, NDRG1, ZFAND5, CLTCL1, IRAK2, RMND1, LIMK1, MPZL2, SLC11A1, RFC4, SMIM20, NUP43, NCR3LG1, PITX1, APOC1, TMEM230, HLA-DOA, NOSIP, MTHFR, BAIAP2, PDPN, TMC8, SLC27A1, SIGLEC7, PGAP3, MDC1, PNKD, ARNT, TPP2, ARFGEF2, PLBD1, PLAGL1, HLA-DRB1, TRIM8, BCL2L13, C1QB, GRAMD4, ADISSP, DHTKD1, TM2D2, KLHL8, STYXL1, HECA, MXRA7, NT5DC2, GRAMD1B, VRK2, STK11, TUFM, PEX14, CETP, DUSP3, MTFR1, APOBEC3F, ADA2, MAX, IL21R, SEMA4C, KIAA0513, AKIP1, TAF1A, MVP, TMEM229B, RASSF2, SUN2, NOD2, CYTH4, RUFY4, CASP3, ADCY9, GRINA, HSPBAP1, HAVCR2, GPATCH4, EEF1A1, IDO1, SLC25A24, PLAC8, CCR5, KCTD15, HERPUD1, DBN1, ACP5, GPX4, LARP1, WNK1, ACTA2, VASP, SELL, YEATS4, TGM2, EXOC2, DHX58, NDUFA10, ICAM4, PPA1, SMAP2, LYZ, DEXI, UCP2, GRIN3A, CMKLR1, TBC1D8, TRMO, MRTFA, DRAM1, ETV7, GPN3, MARK3, MTSS1, RPN1, OAS2, HENMT1, SPECC1L, SP140L, BAZ2B, PRR5L, CHAF1A, STEAP3, TRANK1, MAS1, ANKRD36, ENPP2, INVS, FGD2, PTPN1, SGPL1, DCK, LCP1, RNF185, MTCH2, INTS1, BBS2, C2orf80, NCAM2, SNX27, NUDT13, SLC36A4, RMI2, STARD3NL, SVIL, ITGB4, SLC1A4, NARF, ALPK2, IDH3A, MERTK, CHLSN, PIGN, HLA-G, IPCEF1, TOM1, TMEM120A, SIRPB1, PRR5, BCR, NSL1, LIAT1, LYRM1, SIPA1L2, ADAM15, ENGASE, NUCLEOLIN, RAD51C, ASB6, PPP2R3C, RCSD1, ERAP2, CST3, MCOLN2, SIVA1, RAB31, TLR1, DHX34, EFHB, ITPR1, DYNLT2B, ZSCAN29, PIGP, POLR2J, CSTA, SEL1L3, UQCC1, CARS2, SDC1, KCNJ10, AP3M2, P2RY12, SLC35F2, CIMAP1B, RASSF4, ADAMTSL4, RNF213, SLC39A3, SERPINB6, RRN3, EPS15, SDHC, CNDP2, ADIRF, DENND3, SIRPD, CD1E, TRIM5, ZDHHC14, GLS, BTG3, FCHO1, L3MBTL2, EXOC3L4, CDCA4, DCSTAMP, ELP5, SLC45A4, FNBP1, GPBAR1, BAG5, RIOK2, RERE, APOL3, SLAMF9, C4orf33, TIFA, DRC8, BTN3A1, ADO, SPG7, NRBF2, CFLAR, EXOSC7, RCN1, DHX8, SLC1A5, RAB20, SCARB1, RIPK2, ASGR2, ACP2, TMEM273, TWSG1, FEM1C, ATP5MK, PISD, TSC22D1, HLA-C, TIAM1, GIMAP8, IL36G, CLEC4G, SURF1, CES1, TADA3, MRPL48, ADAT1, CSTF3, ANXA11, KPNA6, ARHGAP27, KLHDC4, APOBEC3C, TMEM204, MOCOS, PPP2R5A, MUL1, SYNGR2, C1orf216, GAPDH, GNAI3, POLE3, CLEC12A, CELF2, CDC42SE2, GBP3, GNA12, CARD16, RPS6KA4, KIF1B, TECPR1, CD44, CREG1, IL15RA, C1orf162, LRRC25, SLC16A6, CARD9, PAXX, RNF34, MFN1, SORD, HLA-A, EPHB1, HELQ, THEM6, LITAF, PDLIM5, CALHM6, MAG, NAAA, NRROS, NAALADL1, C22orf42, SLC49A4, CD48, LGALS1, CD320, CCDC6, EAF1, UBE2L3, ADORA2B, CFAP410, PPARA, SLC31A1, UBAC2, BRCA1, RAPGEF2, GDI2, BATF3, LRWD1, AP5B1
